Paper: PMC10363146 (part 18 of 27)
Source: Rummagene, which extracts columns of genes from supplementary tables. Genes are given as human symbols even where the study used another organism, and not in the table's order.

Column: 41598_2023_38681_MOESM1_ESM.pdf-444-ARHGAP17
Caption: statistically significant increase of Myc in normal compared to tumour tissue (Supplementary file, Fig. **S1**)  Supplementary Information
Genes (12): ABCG2 ATG12 BCL6B FOS FRZB MSH6 MTAP PCDHA7 PPIG THBD TTC27 USP37

Column: 41598_2023_38681_MOESM1_ESM.pdf-444-MDGA2
Caption: statistically significant increase of Myc in normal compared to tumour tissue (Supplementary file, Fig. **S1**)  Supplementary Information
Genes (12): ACKR3 APLF BMX GRK5 LDB2 NOP58 PPARGC1B RARA RBM8A SRSF3 TRDMT1 TUBD1

Column: 41598_2023_38681_MOESM1_ESM.pdf-444-PIBF1
Caption: statistically significant increase of Myc in normal compared to tumour tissue (Supplementary file, Fig. **S1**)  Supplementary Information
Genes (12): CCNYL1 CDK12 FNDC3B GMCL1 KCNE3 MASTL NFYA PLEKHA1 RHOB SLC10A6 TGFB1 ZNF507

Column: 41598_2023_38681_MOESM1_ESM.pdf-444-ATF3
Caption: statistically significant increase of Myc in normal compared to tumour tissue (Supplementary file, Fig. **S1**)  Supplementary Information
Genes (12): DLC1 EFTUD2 IL1RAPL1 MAP4K4 MSL1 STAMBP SV2C TAF5 TEX10 TNKS2 UIMC1 WEE1

Column: 41598_2023_38681_MOESM1_ESM.pdf-444-GPR161
Caption: statistically significant increase of Myc in normal compared to tumour tissue (Supplementary file, Fig. **S1**)  Supplementary Information
Genes (11): ADAMTS5 ATAD2B DOCK6 H3-5 MTCL2 PHLDA1 PLXND1 SGK1 TIPE1 ZC3HAV1L ZNF500

Column: 41598_2023_38681_MOESM1_ESM.pdf-444-LPHN2
Caption: statistically significant increase of Myc in normal compared to tumour tissue (Supplementary file, Fig. **S1**)  Supplementary Information
Genes (11): ANAPC1 ARAP3 ATP11B DNMBP DOCK1 FBXO45 KBTBD2 QSOX2 RPE UBC WAPL

Column: 41598_2023_38681_MOESM1_ESM.pdf-445-Coexpressed_genes_with_Myc_in_KIRC_Normal_
Caption: statistically significant increase of Myc in normal compared to tumour tissue (Supplementary file, Fig. **S1**)  Supplementary Information
Genes (9): ADAMTS4 ANXA1 CEBPB COL8A1 FSTL3 PTPN1 SNAI1 TM4SF4 WNT2B

Column: 41598_2023_38681_MOESM1_ESM.pdf-445-Unnamed_0
Caption: statistically significant increase of Myc in normal compared to tumour tissue (Supplementary file, Fig. **S1**)  Supplementary Information
Genes (9): AKAP12 C1R CREB5 CSF1 JADE1 MAGED4 MMP14 RHOB RND3

Column: 41598_2023_38681_MOESM1_ESM.pdf-445-Unnamed_1
Caption: statistically significant increase of Myc in normal compared to tumour tissue (Supplementary file, Fig. **S1**)  Supplementary Information
Genes (9): BLK DCUN1D3 DNAJB5 MICAL1 PLD2 RBM24 TIMP1 TXLNB ZSWIM4

Column: 41598_2023_38681_MOESM1_ESM.pdf-445-Unnamed_2
Caption: statistically significant increase of Myc in normal compared to tumour tissue (Supplementary file, Fig. **S1**)  Supplementary Information
Genes (9): ARL4C DTNA FILIP1L IL4R MAP3K12 MMP2 PLEKHO1 SERPINH1 SPHK1

Column: 41598_2023_38681_MOESM1_ESM.pdf-445-Unnamed_3
Caption: statistically significant increase of Myc in normal compared to tumour tissue (Supplementary file, Fig. **S1**)  Supplementary Information
Genes (8): ACKR1 AHNAK2 CXCL2 LOXL1 MAP7D1 PDLIM1 PLEKHO2 TTLL7

Column: 41598_2023_38681_MOESM1_ESM.pdf-445-Unnamed_4
Caption: statistically significant increase of Myc in normal compared to tumour tissue (Supplementary file, Fig. **S1**)  Supplementary Information
Genes (8): CHSY1 MAGED4B MEX3D NUMBL SPSB1 SYT11 TMEM217 ZYX

Column: 41598_2023_38681_MOESM1_ESM.pdf-445-Unnamed_5
Caption: statistically significant increase of Myc in normal compared to tumour tissue (Supplementary file, Fig. **S1**)  Supplementary Information
Genes (9): ADGRB2 BMP2 CXCL1 EXT1 PODNL1 PRAG1 SERPINE1 TGFB1I1 TUBA1A

Column: 41598_2023_38681_MOESM1_ESM.pdf-445-Unnamed_6
Caption: statistically significant increase of Myc in normal compared to tumour tissue (Supplementary file, Fig. **S1**)  Supplementary Information
Genes (9): CDC42EP1 CPA4 DLGAP4 KCNT2 MMP19 PXDC1 SLCO5A1 SPRY1 SYNC

Column: 41598_2023_38681_MOESM1_ESM.pdf-445-Unnamed_7
Caption: statistically significant increase of Myc in normal compared to tumour tissue (Supplementary file, Fig. **S1**)  Supplementary Information
Genes (9): C1S CD276 CITED4 FUT4 HEYL MTHFD2 RAC2 RAC3 SERPINB9

Column: 41598_2023_38681_MOESM1_ESM.pdf-445-Unnamed_8
Caption: statistically significant increase of Myc in normal compared to tumour tissue (Supplementary file, Fig. **S1**)  Supplementary Information
Genes (9): C1QTNF1 HAPLN3 HRH1 IER5 NFKBIA NLGN2 PDLIM7 POGLUT2 PPP1R18

Column: 41598_2023_38681_MOESM1_ESM.pdf-445-Unnamed_9
Caption: statistically significant increase of Myc in normal compared to tumour tissue (Supplementary file, Fig. **S1**)  Supplementary Information
Genes (9): BIRC3 CXCL6 DLGAP1 GPR37 ICAM1 PEA15 POU2F2 THBD TNFRSF1A

Column: 41598_2023_38681_MOESM1_ESM.pdf-446-IFFO2
Caption: statistically significant increase of Myc in normal compared to tumour tissue (Supplementary file, Fig. **S1**)  Supplementary Information
Genes (26): ACTN1 BCL2A1 BTN2A2 CGAS CSNK1E DLC1 DOK1 DOK2 DUSP10 EMILIN2 HP HSPB8 INAFM1 LIX1L LOXL3 LRRC59 LY6H MAP4K1 MDK NFIX NFKB2 PHLDA1 RASSF2 SCARF2 TMEM43 VIM

Column: 41598_2023_38681_MOESM1_ESM.pdf-446-CNTNAP1
Caption: statistically significant increase of Myc in normal compared to tumour tissue (Supplementary file, Fig. **S1**)  Supplementary Information
Genes (25): ADAM19 ARHGAP1 ATP8B2 CADPS CD72 CHI3L2 CMTM3 DGKA EFEMP1 GDF5 GLIPR2 HCST MAP1LC3C MTA2 NFKBID NIBAN1 OXTR RCN3 RNF112 RNF175 SACS STING1 TNFAIP3 TWIST1 WNT1

Column: 41598_2023_38681_MOESM1_ESM.pdf-446-ADAM8
Caption: statistically significant increase of Myc in normal compared to tumour tissue (Supplementary file, Fig. **S1**)  Supplementary Information
Genes (26): AEBP1 ARHGAP22 BATF3 BTN2A1 CACNA1I CAVIN1 CCDC80 CCL2 CD69 CHIC2 CRLF2 CXCR4 FLNC GPR183 IL1R1 MXRA8 NGFR PCOLCE PRAM1 PSTPIP2 RELB RGS1 RUBCNL SDC3 SLC2A3 VENTX

Column: 41598_2023_38681_MOESM1_ESM.pdf-446-NDEL1
Caption: statistically significant increase of Myc in normal compared to tumour tissue (Supplementary file, Fig. **S1**)  Supplementary Information
Genes (25): COLQ CORO6 CXCL16 EIF4A1 ENAH EPB41L2 FAM219A FEZ1 FSTL1 GATA6 IGFN1 LILRB3 LRRN1 MEIS3 MLKL PIGR PRXL2C SHC1 SLA STAC3 TNFRSF1B TPM1 VSTM2A WAS YPEL4

Column: 41598_2023_38681_MOESM1_ESM.pdf-446-C1orf38
Caption: statistically significant increase of Myc in normal compared to tumour tissue (Supplementary file, Fig. **S1**)  Supplementary Information
Genes (25): AIM2 BMPER BTBD19 CADM3 CD74 CFH GLDN GNAI2 HCLS1 KIF7 KLF2 LHFPL6 LY9 MAP7D3 MYADM NFKB1 OLFML2B RXFP2 SBNO2 SLC35C1 STX11 TCF7 TMC8 TNFAIP2 VCAM1

Column: 41598_2023_38681_MOESM1_ESM.pdf-446-CD40LG
Caption: statistically significant increase of Myc in normal compared to tumour tissue (Supplementary file, Fig. **S1**)  Supplementary Information
Genes (25): ACAP1 BATF C1QTNF6 CCDC50 CTSG EMP3 ETS2 FERMT3 FSCN1 GDPD5 IFITM2 IFITM3 IGFBP6 ITGAX KRTAP5-1 LGALS1 MC1R MIA PLEKHA4 PLK2 RARA SORBS2 STEAP4 TGFB3 TSKS

Column: 41598_2023_38681_MOESM1_ESM.pdf-446-CORO1C
Caption: statistically significant increase of Myc in normal compared to tumour tissue (Supplementary file, Fig. **S1**)  Supplementary Information
Genes (25): ADAMTS1 BEAN1 C11orf24 C1orf162 CARS1 CCL21 CCN2 CD37 CDV3 CYP19A1 GAB3 GALNT5 HSPB6 MAP4K4 OSR1 PTGIR RALGDS RHOG SEMA7A SERPING1 SH2B3 SMAP2 THBS3 TLE1 TTC39C

Column: 41598_2023_38681_MOESM1_ESM.pdf-446-LAT
Caption: statistically significant increase of Myc in normal compared to tumour tissue (Supplementary file, Fig. **S1**)  Supplementary Information
Genes (24): ARHGAP17 CLEC4F ELN FHL3 FJX1 IL7R ISG20 ITGB3 KLF4 KRT86 NLGN4X NLRP3 PIK3R6 PSTPIP1 PXDN RASSF1 RHBDF2 RHOU RIN1 SAMD4A SERPINB8 SRPX TMEM233 TUBB3

Column: 41598_2023_38681_MOESM1_ESM.pdf-446-SOX9
Caption: statistically significant increase of Myc in normal compared to tumour tissue (Supplementary file, Fig. **S1**)  Supplementary Information
Genes (26): ANKRD35 CCIN CCR7 CD3E CEMIP2 CNKSR2 CNR1 DNAJB11 GGTA1 ICAM4 IFI16 KBTBD2 KCTD4 KLF16 LZTS1 MAMLD1 MARVELD1 MILR1 NKX6-1 PIWIL4 PLSCR3 RASGRP2 RFTN1 SLAMF6 THBS2 TIPE3

Column: 41598_2023_38681_MOESM1_ESM.pdf-446-THBS1
Caption: statistically significant increase of Myc in normal compared to tumour tissue (Supplementary file, Fig. **S1**)  Supplementary Information
Genes (24): C2CD4A CD248 CD6 CDC42SE1 CDH22 COL6A2 DEPP1 ETS1 FADS3 FCMR FUT7 GOLGA7B GRAMD1A LDLRAD3 LSP1 MICALL2 PARVG PDIA4 RELL1 RRAS SERPINF1 SFRP2 TFE3 ZDHHC18

Column: 41598_2023_38681_MOESM1_ESM.pdf-446-ARID5A
Caption: statistically significant increase of Myc in normal compared to tumour tissue (Supplementary file, Fig. **S1**)  Supplementary Information
Genes (25): ARHGAP15 C1RL C6 CD44 ITK LATS2 LMCD1 MAPK7 MED17 MEI1 MYRF NINJ2 PCDHB14 PLXNB3 PPRC1 PVR RAB31 RASA3 RELT S1PR2 SDK1 SV2A TMEM156 TUBB6 YWHAH

Column: 41598_2023_38681_MOESM1_ESM.pdf-447-CXCL3
Caption: statistically significant increase of Myc in normal compared to tumour tissue (Supplementary file, Fig. **S1**)  Supplementary Information
Genes (26): AGAP2 CCN1 CD3G CDH6 CELF2 CIMAP1B DACT1 DUSP14 DUSP8 EEIG2 ENTHD1 IDUA IFNAR2 IL1B IL38 ITGA7 ITPRIP KCNK7 MAP1A MAP3K20 ODAD2 PCDHGB7 PLEKHG2 RTL3 SMARCD3 SVIL

Column: 41598_2023_38681_MOESM1_ESM.pdf-447-RASSF5
Caption: statistically significant increase of Myc in normal compared to tumour tissue (Supplementary file, Fig. **S1**)  Supplementary Information
Genes (26): APOBEC3D ARHGAP30 ASPHD1 BAZ1A CCL22 CCL4L2 CD207 CIBAR2 CLEC1A EDN1 FBXL12 GPC4 GPSM3 HSPB3 IKZF1 IL31RA KCNH8 MDFI MT1A NT5DC3 PCDHGA5 SPEG SPI1 TESPA1 TNXB ZBP1

Column: 41598_2023_38681_MOESM1_ESM.pdf-447-DAPK3
Caption: statistically significant increase of Myc in normal compared to tumour tissue (Supplementary file, Fig. **S1**)  Supplementary Information
Genes (26): ABCB4 ALDH1L2 ANGPTL7 ATP2B4 BTLA CD27 CDH24 CORO7 DCBLD2 DOK3 EBF1 FIBIN FPR1 GPRIN1 LILRB2 NME8 POLR3D PRICKLE1 PTP4A3 PYGM RHOH SBSPON SELPLG SH3BGRL3 SLC2A14 STK10

Column: 41598_2023_38681_MOESM1_ESM.pdf-447-UNC5A
Caption: statistically significant increase of Myc in normal compared to tumour tissue (Supplementary file, Fig. **S1**)  Supplementary Information
Genes (26): ADAMTS2 AKIRIN2 ANKRD53 C16orf54 DNM1 FCHO1 IGFBP7 KCNA5 LBR LRG1 MCUB MSN NPDC1 P2RX6 P3H1 PALD1 PCED1B PDZD4 PEAK3 POU2AF1 RFX2 RTP5 SEMA3A SLC18A1 SULT1C4 TENT5A

Column: 41598_2023_38681_MOESM1_ESM.pdf-447-FLNA
Caption: statistically significant increase of Myc in normal compared to tumour tissue (Supplementary file, Fig. **S1**)  Supplementary Information
Genes (26): COL1A2 COL5A1 COL6A1 COMP FZD1 GNA15 HAND2 HAVCR1 HELZ2 ISLR JAK3 JAML MAP3K8 MTCL1 MYBL1 NT5E OSCAR PTCH2 RGS19 SCG2 SLAMF1 TAGLN2 TAL1 TYMP UBE2I ZIC4

Column: 41598_2023_38681_MOESM1_ESM.pdf-447-MEX3C
Caption: statistically significant increase of Myc in normal compared to tumour tissue (Supplementary file, Fig. **S1**)  Supplementary Information
Genes (25): CABYR CACNB1 CCDC88B CORO1A CSPG4 CSTA DYRK2 FNDC4 GRK5 HKDC1 IL21R ITGA5 LAIR1 LRRN3 MAP1B MFGE8 NFKBIE NID2 RIPK2 SASH3 SCGN TIGIT TNFRSF13C TREM1 ZNF831

Column: 41598_2023_38681_MOESM1_ESM.pdf-447-DEF6
Caption: statistically significant increase of Myc in normal compared to tumour tissue (Supplementary file, Fig. **S1**)  Supplementary Information
Genes (24): ADAMTSL4 APBB1IP BDNF C1QTNF2 CCRL2 CLDND1 CMA1 CYTIP DPYSL3 FAM110D GAP43 INMT ITGAL KCTD10 KLF7 MCAM NAALADL1 PML PODN RBMS1 SLC9B2 SLITRK5 TNFSF8 TRABD2A

Column: 41598_2023_38681_MOESM1_ESM.pdf-447-C1QA
Caption: statistically significant increase of Myc in normal compared to tumour tissue (Supplementary file, Fig. **S1**)  Supplementary Information
Genes (26): BEST1 C1orf198 CCL14 CLEC10A CLEC2B CMTM7 COL18A1 DPEP2 FGR FSHR GNG8 GPR171 HSP90B1 IFNGR1 IL10RA IRAK2 MMP11 NELL2 NLRP1 PALLD PITPNB PLAC9 PTPRCAP SIRPG TWF2 ZNF365

Column: 41598_2023_38681_MOESM1_ESM.pdf-447-LRRN4
Caption: statistically significant increase of Myc in normal compared to tumour tissue (Supplementary file, Fig. **S1**)  Supplementary Information
Genes (26): CD300LF CEACAM4 CLIC1 CNRIP1 COL1A1 DTX3L EFHD2 FHL1 GASK1B GPR176 GPR55 IL18BP KIF3C LAX1 MAN2B1 MEF2D NAV3 NFKBIZ SAMD14 SAMD3 SPRY4 TBC1D10C TRAT1 TRPV2 TSPAN18 WNT5B

Column: 41598_2023_38681_MOESM1_ESM.pdf-447-SEMA4C
Caption: statistically significant increase of Myc in normal compared to tumour tissue (Supplementary file, Fig. **S1**)  Supplementary Information
Genes (26): ACAN CAMK2N2 CAP2 CCDC97 CENPW CYP21A2 DTX2 FBLN7 FMNL1 GMIP HTR7 IFITM1 KCTD5 KLF6 KMT5A MEX3A PAPLN PLK3 PTRH2 PTX3 RASAL3 RNASE6 SAP30 SHOX2 TNIP3 TXNDC5

Column: 41598_2023_38681_MOESM1_ESM.pdf-447-CCL4
Caption: statistically significant increase of Myc in normal compared to tumour tissue (Supplementary file, Fig. **S1**)  Supplementary Information
Genes (26): ALKAL2 ARL4A B3GNT7 BRSK1 BTK CFP CKAP4 ETV6 GFPT2 IL34 LRRC25 MAP3K7CL NEXN NRP1 PLB1 PLTP PRRX1 SFRP4 SH2D5 SLC24A4 SNAI3 TAGAP TIMP2 TNFSF13B UTP6 WNT10B

Column: 41598_2023_38681_MOESM1_ESM.pdf-448-PMP22
Caption: statistically significant increase of Myc in normal compared to tumour tissue (Supplementary file, Fig. **S1**)  Supplementary Information
Genes (25): BEND6 CALU CNIH2 CSF2RA EPN2 FCRLA FKBP11 IRF8 KLHDC7B LGALS9C LONRF1 LTA MAP1S MEGF11 MSRB3 NTRK3 PRRX2 RASSF3 SEMA6A SHF SLC24A3 SLIT3 TMEM39B TPSAB1 WTAP

Column: 41598_2023_38681_MOESM1_ESM.pdf-448-PLEKHN1
Caption: statistically significant increase of Myc in normal compared to tumour tissue (Supplementary file, Fig. **S1**)  Supplementary Information
Genes (25): ARHGEF1 ARRDC5 ARVCF C10orf105 CD1E CD300A CD3D CD4 CHSY3 CRISPLD1 DISC1 FCHSD2 FCRL2 HDC KAZALD1 LY86 MN1 PRND PTGDR SGTB SLC1A4 SLC2A10 TLNRD1 TLR2 TNFSF9

Column: 41598_2023_38681_MOESM1_ESM.pdf-448-SOD2
Caption: statistically significant increase of Myc in normal compared to tumour tissue (Supplementary file, Fig. **S1**)  Supplementary Information
Genes (26): ACTA2 CAV1 CAVIN3 CFHR3 CHFR CSF2RB F2RL3 FAS FGFR1 FOXG1 GBP2 GLI1 GRAP2 LAT2 MYOZ3 PACS1 PGBD1 RAB32 SDC4 SH2D2A SLAMF8 SPARC TMEM131L TMEM268 TRPC4 WIPF1

Column: 41598_2023_38681_MOESM1_ESM.pdf-448-MYO9B
Caption: statistically significant increase of Myc in normal compared to tumour tissue (Supplementary file, Fig. **S1**)  Supplementary Information
Genes (26): ADCY7 CCDC184 CEBPD CLEC12A CLEC4E DCLK1 FXYD5 HYCC1 IL16 IL17D INPP5D LGALS9 LILRA4 NCF1 NRG3 OSMR PIP4K2A PRR16 PTGFRN RBM46 RGS20 ROBO1 SMURF1 STAT4 TICAM1 TMEM196

Column: 41598_2023_38681_MOESM1_ESM.pdf-448-RAB33A
Caption: statistically significant increase of Myc in normal compared to tumour tissue (Supplementary file, Fig. **S1**)  Supplementary Information
Genes (26): BRINP2 C5AR1 CACNA1C CALD1 CCDC141 CCN4 CDH23 CEMIP CHST7 CST7 GAB2 IGDCC4 LIMK1 MED26 NCF4 PLA2G5 PLEK PPP1R14A PROCR RRS1 SPIB TCEAL7 TLR9 TMEM158 TPSB2 WDR82

Column: 41598_2023_38681_MOESM1_ESM.pdf-448-APOBEC3F
Caption: statistically significant increase of Myc in normal compared to tumour tissue (Supplementary file, Fig. **S1**)  Supplementary Information
Genes (25): AGFG1 ARID5B ASB2 BCL9L CCL23 CD151 CD2 CFB CLEC11A CMTM5 CRTAM FLT3LG GUCY1B1 HTRA3 HUS1B KIF21B KRTAP1-1 LAMP5 LRIG1 NAMPT RNF145 TIPE2 TPM2 TYROBP ZSCAN9

Column: 41598_2023_38681_MOESM1_ESM.pdf-448-YWHAG
Caption: statistically significant increase of Myc in normal compared to tumour tissue (Supplementary file, Fig. **S1**)  Supplementary Information
Genes (25): ADCY2 BBC3 BYSL CALHM2 CD7 EIF1AD FBLIM1 GBP1 GPR84 HECA IL17B JPH2 MMP17 MMP23B MYH9 NALCN NNMT SRSF12 TAGLN TBX1 TMEM273 TNFSF18 UBASH3A UBE2S UTP14A

Column: 41598_2023_38681_MOESM1_ESM.pdf-448-ANTXR1
Caption: statistically significant increase of Myc in normal compared to tumour tissue (Supplementary file, Fig. **S1**)  Supplementary Information
Genes (24): AFAP1 ARRDC2 CCL5 CD96 CEP112 CRLF3 CSGALNACT2 CSMD2 CST2 DGKG KLHL6 MYLK NLRC5 NRBP1 NRP2 PDGFRB PECAM1 PLCH1 PTPRE SEL1L3 SHISA5 STIM1 TREML2 VEGFD

Column: 41598_2023_38681_MOESM1_ESM.pdf-448-ARSI
Caption: statistically significant increase of Myc in normal compared to tumour tissue (Supplementary file, Fig. **S1**)  Supplementary Information
Genes (23): ARHGDIB AXL CEACAM21 ELK3 GFRA1 GMFG GRID1 GTPBP2 HLA-DPB1 IL6 KCNK6 LPXN LRRC15 LTBP2 MB21D2 PRDM1 RGL4 STK17B SYNPO2 TAF5L TP53BP2 TTYH2 ZFPM2

Column: 41598_2023_38681_MOESM1_ESM.pdf-448-PIK3R5
Caption: statistically significant increase of Myc in normal compared to tumour tissue (Supplementary file, Fig. **S1**)  Supplementary Information
Genes (24): AMMECR1L CCKBR COL4A2 COL6A3 CSRP1 CXCR3 DACT3 DDX5 EBF2 FAIM2 HLA-E IRAK3 KLF8 MGP MYO1F OMD RAB35 RD3 S100A16 STS TMEM119 TMSB10 VASP VSIR

Column: 41598_2023_38681_MOESM1_ESM.pdf-448-VAV1
Caption: statistically significant increase of Myc in normal compared to tumour tissue (Supplementary file, Fig. **S1**)  Supplementary Information
Genes (23): CCDC81 CD300LB CD63 FRMD5 GLIPR1 GRK6 HABP2 ITGA3 ITGB8 KCNA6 LILRA6 MAP3K6 NUDT11 P3H3 PLAC8 ROM1 SAMHD1 SIGLEC1 SMCO2 SPARCL1 STX1A TNFRSF10B TPRG1

Column: 41598_2023_38681_MOESM1_ESM.pdf-449-ADAMTS12
Caption: statistically significant increase of Myc in normal compared to tumour tissue (Supplementary file, Fig. **S1**)  Supplementary Information
Genes (26): ADAMTS10 ARHGAP25 BST2 CCL20 CHN1 COL3A1 CYTH4 ENPP1 F10 FBLN1 FCGR1A FXYD1 INPP1 IRAG1 LRP1 MCL1 MFAP4 MUC17 PCDHGC3 ROR1 RUSC2 SLC26A2 SOCS3 SRM TBXAS1 YBX3

Column: 41598_2023_38681_MOESM1_ESM.pdf-449-GJA1
Caption: statistically significant increase of Myc in normal compared to tumour tissue (Supplementary file, Fig. **S1**)  Supplementary Information
Genes (26): A4GALT APOBEC3C ARHGAP9 ATF4 CASP1 CLEC4A CTSZ CXCR5 DPF1 FGD2 GAPT GPR37L1 HIVEP1 LGI4 LILRB4 NIFK NKX3-1 PLA2G2A PSG1 RCE1 SELE SERPINA3 SNAI2 SPOCD1 TMEM71 ZP1

Column: 41598_2023_38681_MOESM1_ESM.pdf-449-PTCRA
Caption: statistically significant increase of Myc in normal compared to tumour tissue (Supplementary file, Fig. **S1**)  Supplementary Information
Genes (26): AKNA ARHGEF6 CD1C COL5A2 CTSW CWC22 DEGS1 DPY19L1 FAM177B GXYLT2 IL12RB1 IL32 IMPDH1 KCNA3 KCNMB1 LDLRAD2 LMOD1 LY96 NCF2 PARP15 PCDHGC5 PDLIM3 PRSS23 TES TSHZ3 ZIC1

Column: 41598_2023_38681_MOESM1_ESM.pdf-449-GNL2
Caption: statistically significant increase of Myc in normal compared to tumour tissue (Supplementary file, Fig. **S1**)  Supplementary Information
Genes (25): BRSK2 C11orf87 C3orf70 CCDC136 CCNJ CD86 CLCF1 DOCK2 EREG HCK HK3 HLA-DOB KCNAB1 MYD88 NDP PLPP2 SGCE SIRPB2 SLC9A9 TMEM59L TMPRSS15 TNFRSF18 TNFSF10 TUBA1B TVP23A

Column: 41598_2023_38681_MOESM1_ESM.pdf-449-OLFM4
Caption: statistically significant increase of Myc in normal compared to tumour tissue (Supplementary file, Fig. **S1**)  Supplementary Information
Genes (26): ACTC1 ALK ANXA6 ARHGAP45 CD79A COLGALT1 CSK ECE1 EFEMP2 FCGR2A FHL5 GRIA1 GZMM HLA-F IRF4 JAM3 LILRA1 LTBP4 MATN3 MMP3 NMT2 PLBD2 RUBCN TAC1 TAP1 VSTM2L

Column: 41598_2023_38681_MOESM1_ESM.pdf-449-ARF6
Caption: statistically significant increase of Myc in normal compared to tumour tissue (Supplementary file, Fig. **S1**)  Supplementary Information
Genes (25): ALOX5 ALOX5AP C1QC CX3CL1 EID3 ELF4 FCER1G FCGR2B FGF13 ICAM5 LCP1 PCDHB15 PDGFRL PDLIM4 PHETA1 PPFIBP1 PPP1R15B RASL12 S1PR4 SGK1 SIX3 SNX20 TRIM38 UPP1 ZPBP2

Column: 41598_2023_38681_MOESM1_ESM.pdf-449-TEAD3
Caption: statistically significant increase of Myc in normal compared to tumour tissue (Supplementary file, Fig. **S1**)  Supplementary Information
Genes (24): ADAM33 BTN3A2 CCR5 CSF2 DNAJA4 FLRT2 GLI2 HEPH HS3ST1 ITGB1 ITPRIPL1 NRBF2 PLN PVRIG PYHIN1 RIN3 SCRG1 SEC24D SFRP5 SH3RF3 SLAMF7 THEMIS UNC13D WBP1L

Column: 41598_2023_38681_MOESM1_ESM.pdf-449-FLI1
Caption: statistically significant increase of Myc in normal compared to tumour tissue (Supplementary file, Fig. **S1**)  Supplementary Information
Genes (23): ADARB1 AOAH ASAP1 CACNB3 CBFA2T3 CSF3 DENND5A FGF7 GNB4 IL7 KCTD11 LAPTM5 LMNA LST1 NDN RCSD1 RTBDN SGCA SLC9A5 TCL1A WASF1 ZFP36 ZMYND15

Column: 41598_2023_38681_MOESM1_ESM.pdf-449-WISP2
Caption: statistically significant increase of Myc in normal compared to tumour tissue (Supplementary file, Fig. **S1**)  Supplementary Information
Genes (26): ADAMTS16 ADRA1D AEN BASP1 CD247 COPZ2 CXCR6 CYRIA DDX53 EML3 FDCSP IKZF3 JPH3 KCNMA1 KIAA0408 LMBR1L LURAP1L MYO1D NFIL3 PCDHB9 PREX1 RAI14 SYDE1 TASL TNF TNFRSF17

Column: 41598_2023_38681_MOESM1_ESM.pdf-449-CD48
Caption: statistically significant increase of Myc in normal compared to tumour tissue (Supplementary file, Fig. **S1**)  Supplementary Information
Genes (25): AMOTL1 ANKDD1A ANP32B BAG5 C3AR1 CASQ1 DUSP7 ELFN2 FAM78A FHAD1 HAS1 IGFBPL1 IL13RA1 KRT33B MFAP5 MUSTN1 MYL9 NLRP12 PDE5A PMEPA1 PPP1R12A RAP2B RHOA TEX26 TMEM132B

Column: 41598_2023_38681_MOESM1_ESM.pdf-449-ITGBL1
Caption: statistically significant increase of Myc in normal compared to tumour tissue (Supplementary file, Fig. **S1**)  Supplementary Information
Genes (23): BIN2 C1QB CD52 CD81 CD93 CNN1 COL11A1 DERL3 GGT5 GIMAP5 GNAI3 GRM7 HSPA5 LRFN5 LYL1 MS4A6A NUP62 PTPN22 RAB8B RUNX2 SLC1A3 SLC5A5 TIAM1

Column: 41598_2023_38681_MOESM1_ESM.pdf-450-CYTH2
Caption: statistically significant increase of Myc in normal compared to tumour tissue (Supplementary file, Fig. **S1**)  Supplementary Information
Genes (26): AVEN C8orf74 CCDC88A CD101 CD28 CDK17 ENTREP2 FXYD7 GDF10 HHIPL2 IL36RN ITGB2 LEUTX NECAP2 P2RX1 PAX5 PCDHGB1 PPP1R12B PTPRC RSU1 SCML4 SEC23A SULF1 TBC1D2B TRIM21 VPREB3

Column: 41598_2023_38681_MOESM1_ESM.pdf-450-TNNT3
Caption: statistically significant increase of Myc in normal compared to tumour tissue (Supplementary file, Fig. **S1**)  Supplementary Information
Genes (24): CACNG2 CD14 CHODL CIMAP1C CPA3 CYSLTR1 FAR2 GPR65 GSN IFI44 IGFL3 KRT27 LRRC30 MMP16 MYO3A NCKAP1L PHACTR3 PPP1R9B PSMB9 PYCARD SIX1 TNNI2 TPSD1 WFDC1

Column: 41598_2023_38681_MOESM1_ESM.pdf-450-MARCKSL1
Caption: statistically significant increase of Myc in normal compared to tumour tissue (Supplementary file, Fig. **S1**)  Supplementary Information
Genes (25): ACTR3 ADCYAP1R1 C1orf216 CASP4 CCND2 CCNL1 DDHD1 DMRTC2 FYB1 GPR174 IFNGR2 LYPD4 MKX MPP4 NTF3 PCDHB10 PDGFB PHF13 PID1 PNLIPRP3 REEP1 SLA2 TNFRSF13B TRIP10 ZAP70

Column: 41598_2023_38681_MOESM1_ESM.pdf-450-SERTAD2
Caption: statistically significant increase of Myc in normal compared to tumour tissue (Supplementary file, Fig. **S1**)  Supplementary Information
Genes (24): ACTG2 BCL3 CMKLR1 CNN2 DIPK2B DYRK3 EEPD1 FGF21 HM13 HTR2A MUC7 NAB2 NLRP13 NMNAT2 OSM PRR23A PTN RGS13 RIMKLB SAP30BP SGCD TRPV5 VEGFC ZNF423

Column: 41598_2023_38681_MOESM1_ESM.pdf-450-TNFRSF9
Caption: statistically significant increase of Myc in normal compared to tumour tissue (Supplementary file, Fig. **S1**)  Supplementary Information
Genes (25): ACOT9 ADCYAP1 CDCA4 COL15A1 CST5 CTLA4 CXCL8 FILIP1 FOSL1 GPR18 GPR32 IBSP KRT80 MRTFA NALF1 NFATC4 OCM2 RCN1 RIMBP3C SBSN SHANK1 TRAF5 TSGA10IP ZNF267 ZNF532

Column: 41598_2023_38681_MOESM1_ESM.pdf-450-HIVEP3
Caption: statistically significant increase of Myc in normal compared to tumour tissue (Supplementary file, Fig. **S1**)  Supplementary Information
Genes (26): AP1G2 ARHGAP20 ARRB2 C1orf94 C5orf58 CCR4 CDH3 CNKSR3 COL4A1 CSF1R CSRNP1 EVI2A EVL KCNU1 MANF MRAS NIBAN3 OR10P1 P2RY6 PRG4 RESF1 S100B SLC52A2 SPN UCN2 VGLL2

Column: 41598_2023_38681_MOESM1_ESM.pdf-450-LRRC8E
Caption: statistically significant increase of Myc in normal compared to tumour tissue (Supplementary file, Fig. **S1**)  Supplementary Information
Genes (24): ARHGEF25 BMP15 C10orf90 CLEC17A DAGLB DPYSL4 EML1 FCRL3 FPR3 FST G6PD GRIN2A JMJD6 KCNN4 KCNQ4 KRT76 MICB OR4M1 PI3 PLXDC1 RNF19A SORBS1 TNFRSF12A ZNF536

Column: 41598_2023_38681_MOESM1_ESM.pdf-450-RFX8
Caption: statistically significant increase of Myc in normal compared to tumour tissue (Supplementary file, Fig. **S1**)  Supplementary Information
Genes (25): AMOTL2 ART3 C4A CD33 CEP170 CHRNA9 CSRNP2 EDNRA ITIH3 KRTAP10-10 LTB MYO1G NR0B1 NXPH3 OGN PRR23B RAPH1 RELA RUFY4 SERPINE2 SIGLEC14 SULF2 TLX2 TMEM35A TRANK1

Column: 41598_2023_38681_MOESM1_ESM.pdf-450-KEL
Caption: statistically significant increase of Myc in normal compared to tumour tissue (Supplementary file, Fig. **S1**)  Supplementary Information
Genes (24): ABL2 ACP7 ACTN4 AKR1B15 ASCL1 B3GNT9 CD80 CILP2 CPED1 CRIP1 CRLF1 DAPL1 GDF1 HDAC9 HLA-DPA1 HLA-DRA IL36B INTS6L KLHL38 KRTAP11-1 PRR23C REG1A RTN1 SIGLEC6

Column: 41598_2023_38681_MOESM1_ESM.pdf-450-RGS10
Caption: statistically significant increase of Myc in normal compared to tumour tissue (Supplementary file, Fig. **S1**)  Supplementary Information
Genes (25): ADGRG1 AOC3 ARHGAP10 CARD16 CDON CRISPLD2 HAUS2 IL23A JOSD1 KRTAP21-2 LRRC70 MBNL1 NOD2 PCDHB13 PDCD1 PRKCH RAPGEF5 RIPOR2 SUSD5 SYNM TEX13A TMEM200B TMEM39A ULBP2 XCL1

Column: 41598_2023_38681_MOESM1_ESM.pdf-450-ADAM17
Caption: statistically significant increase of Myc in normal compared to tumour tissue (Supplementary file, Fig. **S1**)  Supplementary Information
Genes (25): ART4 CLEC5A COL13A1 DCDC2 DYNLT4 FAM180B GPC6 GPR25 HNRNPAB HOPX IL13 IL2RG IRF7 KRT79 KRTAP4-2 LGI1 LTB4R MFRP NGF NOP2 NUDT10 POPDC3 TAPBP TWIST2 WFDC2

Column: 41598_2023_38681_MOESM1_ESM.pdf-451-ACVRL1
Caption: statistically significant increase of Myc in normal compared to tumour tissue (Supplementary file, Fig. **S1**)  Supplementary Information
Genes (25): BRDT C19orf38 C2 DES EEF2K ELAVL4 EMILIN1 FCN1 HCN1 IFFO1 MEDAG MS4A1 NCOA5 OLFML1 PCDHAC2 PFN1 PLD4 RAB9B SFTPA2 SIPA1L2 SPEM1 TMSB15B VSIG4 WDFY4 ZNF250

Column: 41598_2023_38681_MOESM1_ESM.pdf-451-CBFB
Caption: statistically significant increase of Myc in normal compared to tumour tissue (Supplementary file, Fig. **S1**)  Supplementary Information
Genes (25): ADAMTS7 ADGRA2 ANKRD50 C3 CALHM6 CNN3 CXorf49B DAND5 DCX FBXL7 FCRL1 HOMER3 HRCT1 INHBE PARP9 PIGZ PLOD3 PPIB PRELID3A SF3A2 STAB2 STAMBPL1 THBS4 TMEM98 ZNF394

Column: 41598_2023_38681_MOESM1_ESM.pdf-451-PPP1R15A
Caption: statistically significant increase of Myc in normal compared to tumour tissue (Supplementary file, Fig. **S1**)  Supplementary Information
Genes (25): ARPC5 CASS4 CLEC9A DAW1 KCNQ5 KPNA2 KRT1 LOXL2 NOP56 PAX3 PLPPR2 PPP2R2C ROBO4 RPGR RUNX3 SLC17A2 SQSTM1 SYNPO2L TLR10 TRAF1 TRAF3IP3 TTC17 VASH2 WDR43 ZNF830

Column: 41598_2023_38681_MOESM1_ESM.pdf-451-UBA7
Caption: statistically significant increase of Myc in normal compared to tumour tissue (Supplementary file, Fig. **S1**)  Supplementary Information
Genes (25): CAPZB CCNK DAB1 DSCC1 ELMO1 FAM114A1 FKBP10 GALNT13 HERPUD2 KANK2 KRT78 LRRC8A MEOX1 MPEG1 MS4A4A P2RY10 PIWIL3 PKDCC PPM1D SNIP1 SOX7 TEKT3 TMEM121B TMEM255B UNC5CL

Column: 41598_2023_38681_MOESM1_ESM.pdf-451-NOTCH2
Caption: statistically significant increase of Myc in normal compared to tumour tissue (Supplementary file, Fig. **S1**)  Supplementary Information
Genes (26): ACD ADCY8 CATSPER1 CD22 DCUN1D5 FCER2 FKBP7 GALNT1 HLA-B HLA-DOA HMGA2 JAZF1 MMP9 MVP NID1 OR4D6 PANX1 PCDHGA6 PGBD2 PLP1 PRPF38B RASGRP4 SH2D3C SRPK3 XCL2 ZNF608

Column: 41598_2023_38681_MOESM1_ESM.pdf-451-ENDOD1
Caption: statistically significant increase of Myc in normal compared to tumour tissue (Supplementary file, Fig. **S1**)  Supplementary Information
Genes (24): CFTR CLIP3 CRTAP DUSP5 FNDC1 HGFAC JAK2 KLRG1 MESP2 OR4X2 PIK3CD RAB20 RBMS3 RBMX2 RPGRIP1 SEZ6L2 SKI SLC35G2 SLCO2A1 SPINDOC SRGN SYNCRIP UTP11 XYLT1

Column: 41598_2023_38681_MOESM1_ESM.pdf-451-LOC283867
Caption: statistically significant increase of Myc in normal compared to tumour tissue (Supplementary file, Fig. **S1**)  Supplementary Information
Genes (26): APOBEC3A ARHGDIA B2M CASP3 CD19 CEBPG CHRDL1 CTSS DDAH2 GTF2E2 GZMA GZMB HBEGF IFI35 IGSF21 PDP1 PRB1 PTAFR SFN SIGLEC9 SYT16 TAP2 TBX5 TNIK TP53 UBE2C

Column: 41598_2023_38681_MOESM1_ESM.pdf-451-STARD3
Caption: statistically significant increase of Myc in normal compared to tumour tissue (Supplementary file, Fig. **S1**)  Supplementary Information
Genes (23): BRPF1 C4BPA CAVIN2 CCDC3 CNTFR FCRL5 HAPSTR1 IRF9 KDM6B LILRA2 MS4A2 PGM2 PUM3 QTMAN REEP4 RIPK1 S1PR1 SERPINB1 SFTPC TTC28 VAT1 ZCCHC12 ZNF71

Column: 41598_2023_38681_MOESM1_ESM.pdf-451-ZNF80
Caption: statistically significant increase of Myc in normal compared to tumour tissue (Supplementary file, Fig. **S1**)  Supplementary Information
Genes (24): ADGRG4 ANK1 APOLD1 BAX FCGR2C FKBP1A HNRNPA0 HYOU1 IGFLR1 IL33 KCNH2 LEFTY2 MSL1 NEDD9 OR10V1 PIGT SLC15A3 SLC16A8 TMEM132A TNFRSF10A TOX2 TPM3 VIPR2 ZNF597

Column: 41598_2023_38681_MOESM1_ESM.pdf-451-LAMA4
Caption: statistically significant increase of Myc in normal compared to tumour tissue (Supplementary file, Fig. **S1**)  Supplementary Information
Genes (25): ADAM12 ALPK2 CASQ2 ELAPOR2 FBN1 GAR1 ICOS KLRB1 LDB3 LRRC17 MT2A PDGFC PDLIM5 POLR2D PTCHD1 RAC1 SCARA5 SFTPA1 SUSD6 TMOD1 TRIM47 TRPC1 UNC45B VSIG10L ZNF35
